Paper: PMC9540714
Gene lists read by software from the paper's tables and supplementary files (Rummagene). Names were converted to human gene symbols, whatever the organism studied; row order is not kept.

Column: 12906_2022_Article_3741.nxml--NO
Caption: Components and size measurements of the prepared nanoemulsions are listed in Table **3**  Components and characterization of the prepared nanoemulsionsM. spicata EONS1NS2NS3NS4NS5
Genes (5): KRAS, LZTR1, RAF1, SOS1, PTPN11
